Source: Rummagene, which extracts columns of genes from supplementary tables. Genes are given as human symbols even where the study used another organism, and not in the table's order.

Genes (9): TRPM8 TRPV3 TRPV1 TRPV4 TRPA1 TRPC4 KCNN4 ANO1 TRPM4
Column: ijms-25-02756.nxml-Table_2-TargetIon_Channel

Paper: PMC10932231
